Source: Rummagene, which extracts columns of genes from supplementary tables. Genes are given as human symbols even where the study used another organism, and not in the table's order.

Genes (682): C1QBP ANXA1 GLDC PNPT1 MFF RPL18A ETHE1 ARPC2 MRPS35 S100A10 AASS RAC2 SAMM50 HSPA9 CCDC51 XPR1 GPT2 SLC25A12 APOO FASTKD3 UCHL1 CCN2 SLC25A22 MTRF1 PPIF ANP32A ITGB5 ISCA2 FKBP8 G6PD SCRIB ATP1A3 MIPEP AFG3L2 FASTKD2 HINT2 HNRNPR PLAUR MYH9 SLC25A1 COG8 GLRX5 LETM1 HCCS PPP1CA ACO2 POLRMT DBT MRPL4 MRPL30 MTHFD2 GPX4 RPL27A HMGCL DUS2 DNAJA1 MRPL10 ENO3 DTYMK IDH2 MRPL35 IDH3A TRMT10C CCT4 TIMM21 NIPSNAP1 NOA1 HSPA5 PDE12 SLC25A11 EXD2 LARS2 RPS4X B2M DNAJC13 PPP2R5C TBL2 VIM MMUT IMMT DBN1 ALDH3A2 RAN SORT1 HNRNPA1 LAMB3 ATP6V1G1 SQOR PC EIF5A FECH NDUFB11 DHRS4 PCNA AP2A1 DLAT GATC GATD3 TIMM8A POLDIP2 CSDE1 XRCC6 HNRNPK MSN SLC25A13 SFXN3 TRAP1 CD55 FARSB CPS1 HPDL DHTKD1 POLG2 RPL22 UBOX5 KIF5B LRPPRC ATP1B3 ACAA1 GLS HACL1 MGST3 MRPS9 ACSL3 GNAI3 PKM CLPB ACOT7 CD59 CAPZB GCDH GLUD1 SDF2L1 IARS2 THEM6 RPS5 NDUFB10 MGST1 CD44 HSP90AA1 HSD17B4 PMPCA TMED9 DMAC2 MRPL3 CHCHD7 OGDH FLNA TCP1 HSDL1 LRRC24 DCTPP1 MRPS30 LAP3 RPL7A H3-3A RPL18 IGF2R RAB31 NUDT8 AP2B1 HNRNPD MARS2 GNPAT CKAP5 EIF5 DAP3 SUCLA2 FASN RPS6 YRDC RPL11 NDUFA11 SLC25A19 PDHB ARHGEF18 MRPS5 GSTP1 MDH2 GFM2 HSCB NAXD RPUSD4 MRPL11 RPL12 CCT2 APP HDHD3 NFXL1 SEPTIN11 TLN1 COX20 GPX1 RHOC JAK1 CISD1 MRPL2 DHX30 MRPS12 HNRNPC NDUFS1 HSPD1 OCIAD2 HMOX2 CAT PCK2 HSP90B1 MFN2 SPR YWHAQ TIMM10 ILK PPP1R12A MMAB PTCD3 MRPL13 TUFM ECH1 BCS1L SNU13 CPT2 EPB41L2 HADHA ELAC2 AGPS CDC42 RARS2 GRN ETFA MACROD1 NDUFA8 RDH11 IGF1R RPS27A HEBP1 MGME1 TACO1 HSP90AB1 MTG1 FARS2 RPS17 PTPN1 COMT TOMM70 RPL9 MTHFD1 NEU1 HACL2 MRPL58 MECR CPOX SPTLC2 CTSA NDUFS2 VDAC3 RPN1 RHOT2 ACTN1 LYPLA1 DUT HSD17B12 PCBP1 RAC3 PA2G4 MRPL22 MCCC1 CFL1 RPL8 ITGA2 NDUFB9 NDUFAF1 MRPL12 NLRX1 TFB2M APOOL SLIRP CCDC127 SDHB ITGA5 ACAD9 TST MTRF1L THBS1 PARP1 HSPH1 DHRS7 RPS8 TXNRD2 COA6 MRPL38 IPO5 LGALS1 ISCU MRPS22 ATAD1 BSG PLEC ACP6 PSMD2 PUS1 PLAU MCAT MIX23 PTGR3 RPS3 GOT2 PRDX3 ACSL4 CCT6A MPST ERAL1 TUBA1B PAICS ATPAF2 SDHAF3 LONP1 LIAS MRPS7 ACADVL COX11 M6PR NAXE GLO1 GLRX2 DDOST STT3A SCP2 ACTR3 MTPAP RPL5 MRPL45 PARS2 TFAM RCC1L ALAS1 ECHS1 MTCH1 OXSM ABHD10 SUCLG1 LDHA DARS1 GRPEL1 MRPL27 FANCG NT5C1B RNASEH1 MRPL21 UACA PDHA1 SEC61A1 MRPS17 MRPL32 ALDH7A1 TSFM CD46 TRMU ITGAV MRPL28 GLB1 KARS1 PCBP2 PPIB HNRNPF MRPL19 THNSL1 MTCP1 SUPV3L1 CTNND1 MPV17L2 NT5C3A GART MICOS10 ACTR2 AGK ATP5F1C PEX11B NDUFA10 SLC25A10 FASTKD4 MRPL16 ROMO1 EGFR RHOB LETMD1 RPL13A CNBP ALDH9A1 CTNNA1 AK2 CBR4 MRPL15 TARS2 CLPX GTPBP3 MPRIP TIMM13 SLC25A5 SARS2 F11R RPL24 AKR1B1 ECHDC3 CANX CTSB YARS2 PCLAF ACAT1 EEF2 NDUFA2 HAGH RPUSD3 ATP1A1 OXCT1 CD151 P4HA1 IPO7 SLC25A20 PFN1 SUCLG2 MRPL24 VDAC1 SLC25A24 MRPL37 LAMC1 TIMM8B NIPSNAP2 NDUFAF7 EPRS1 ECSIT RAP1B UQCC1 SSRP1 GNG12 L2HGDH RHOG OPA3 NARS2 GFM1 HMGB2 ACSF2 OPA1 PHB1 GSTZ1 PITRM1 RAB21 RPS12 EEF1A1 CFAP45 AP2M1 UTRN CYCS PPT1 DNAJA3 NUBPL YME1L1 NDUFS6 EARS2 RPL32 DNM2 MTG2 GSTO1 MTHFD1L NUP210 MRPS31 HIBCH MICU2 SLC25A29 MIF NDUFV2 ETFDH STIP1 CCT7 SLC25A6 DNAJC11 NDUFAF3 GNA13 MRPL42 MRPS18A COMTD1 IMPDH2 SRP72 MRPL20 STUB1 MTCH2 PYCR2 DGLUCY MRPL17 DECR1 TAMM41 SND1 PON2 CKAP4 ADAM9 OAT ACAA2 RHOA NDUFA7 BOLA3 ITGB1 RPL23 RPS11 CS AP2A2 PPIA ATP6V1B2 UQCRC2 TRIAP1 DMAC2L DDX28 SCCPDH LACTB2 CCT5 GFPT2 PSAP RPL30 COQ3 TPT1 TIMM10B PDPR MRPS27 MRPS2 MRPL53 RPS20 HIGD2A NIBAN2 WDR1 KDSR CTSD ETFB ATP4A POLG ACOT9 RPL28 COX19 CHCHD6 ECE1 CMC1 HADH MRPL14 HSPA8 HNRNPU PDLIM7 MMADHC PTCD1 ACADSB UQCRC1 APEX1 ALDOA FDXR TOMM40 PPP2R1A GNB1 MRPL54 MRPL1 HSDL2 SERBP1 HSPBP1 ISOC2 HNRNPM MTERF4 SFXN2 TFB1M DARS2 TWNK RPL3 PDLIM1 ATP5PO TRUB1 NIT2 NDUFB7 BPHL MTERF3 CHCHD4 EMC8 IDH3G RPLP0 SPTAN1 EIF3G OXA1L NLN CYC1 TIMCC MRPS6 GADD45GIP1 ALDH6A1 MAP2K1 DCXR MRPL18 FPGS PPOX RPS21 PYCR1 CLTC PDP1 ABCE1 SLC25A3 TIMM9 TUBB SLC25A4 MRPL44 ACTN4 NT5E P4HA2 CHUK ACOX1 CHCHD3 DLST CRYZ AIFM1 NDUFAB1 NDUFAF6 SHMT2 TPI1 EIF4A1 MRPL46 HEXA PARK7 MRM3 COQ9 MRPL39 ANPEP ITGA3 MTARC2 PRDX5 PFDN5 CCT3 MRPS11 COX17 ZYX GRPEL2 PISD LAMB1 NDUFS8 BCKDHB ENO1 ATP5F1A MTFMT DLD ME2 ACSS1 ATAD3B GRHPR PDHX ARG2 PIP5K1A MRPL43 NDUFV1 AGRN TANC1 OSGEPL1 CALR SLC25A36 CHCHD2 XRCC5 PMPCB LASP1 P3H1 HRAS HSD17B10 TNPO1 CLCC1 AARS2 FLNB ATP1B1 SDHA DHX9 OSTC CAPN2 HLA-A RPL4 EIF4H RPN2 MRPL50 FXR2 ANXA2 IVD NDUFS5 RMDN3 GNB2 HDHD5 PICALM
Column: pcbi.1002093.s009.xls-Table_S4-Unnamed_1
Caption: (127), down-down (147), up-down (78), down-up (218), and unchanged (118) groups (Figure 4A and **Table S4**)  Comparisons between protein and mRNA expression.(XLS)  Click here for additional data file

Genes (1071): ALAS1 NCAPD2 ATP5F1C ATAD1 ATP1B1 SAMM50 GNPAT CIAO2B IKBIP NIT2 MTO1 SLC5A3 HYOU1 NSUN3 IDH3G PTCD1 NPTN RPA3 CMC1 TIMM29 ARL6IP1 DLST MGST1 RHOT1 PURB PREB MPP2 OAT C1QBP PDE12 CYP20A1 STXBP3 PUS1 SPTAN1 ACADSB PMPCA TIMM8A GNA13 TRIAP1 ALDH7A1 STUB1 CRIM1 CMC2 VRK1 RFC4 HSP90AA1 TRMT10C TOMM40 PTX3 UQCRC1 ACOT9 DAP3 SCARF1 HGF NUBPL ZYX MTHFD1L DNAJC10 OPA3 LOXL2 ALKBH1 HNRNPC CEP152 SEC61A1 CD46 HNRNPF CCT3 TST MRPS27 MFN2 TPT1 SPECC1 CDK5RAP3 GNG12 YRDC CCT5 NDUFB7 TUBA1B OPA1 MESD G6PD DNPEP GLRX2 SCUBE3 PYCR1 SARS2 SLC25A36 TWSG1 CHCHD6 ACP6 MRM3 VWA8 PLRG1 MRPS22 ITGAV MSN RMDN3 P4HA2 UBE2G2 ABHD3 RPL18 EPHB2 RPL10 PARK7 NDUFA8 PALS2 LASP1 TOMM70 NPC1 TUFM ERAL1 EPB41L3 SLC25A29 TMED9 AP2M1 PHGDH MRPL18 XPNPEP3 MRPL53 AP2B1 MRPL3 HSPBP1 RCC2 PPIF MTX2 MRPL35 GARS1 DUT IMPDH2 CPS1 PALM2AKAP2 COA7 RELL1 COX11 FDFT1 ACSF2 RPS8 PLS3 KLHL22 IDH2 SLC25A13 SLC25A12 HNRNPD COL4A2 HSPA9 SPATS2L WASF1 ATPAF2 CDCP1 UCHL1 MRPL38 PIP4P2 MRPL54 PFN1 EMC6 DARS2 ATP6V1B2 ACAA2 TRUB2 RPL5 FKBP8 HNRNPA1 FXN VKORC1L1 SNRPC RPL22 CD320 CNBP CAPN2 GDAP1 NLN HNRNPK CRYZ FBN2 WLS MAN2A1 DBT HAGH LAMC1 RPL24 CAPZB NME4 ITPR2 AKR1B1 GNAI2 ERO1A SSRP1 COLGALT1 PAICS HACL1 HSPD1 ECI2 UQCRC2 PSMD2 PPIB RPL12 MTHFD2 RPLP0 FECH TPM2 HPDL MRPL58 EOGT DNAJC11 ALDH18A1 MYH9 THNSL1 TRUB1 CCT4 MMAB ANXA1 FXR2 ACSL4 ACSS1 TIMM10 TDRKH DDT FUCA2 PDIA3 ARMCX1 NSUN4 TNPO1 LRRC8A TRNT1 GLI3 GRHPR GART EXOG GFM1 SFXN2 SCAP HIBCH GRN ACTR2 SLC39A14 SFPQ LEMD2 ANP32A FSCN1 ASPH PLAUR GRPEL2 RPS27A CKAP5 BDH1 CISD1 EXOC1 NSDHL RPS6 RPL30 SORL1 RANBP6 ECM1 MTRF1 GLDC CCDC127 GLB1 ERLIN1 ODR4 PON2 ACTR3 MRPL37 MTERF4 EPRS1 STIM1 COL4A1 ILK PARP1 TECR CKAP4 GSTO1 PKM HNRNPU AXL PDK1 YARS2 LYPLA1 TLN1 SARS1 PYCR2 HTATIP2 NDUFS8 LANCL1 IGF1R MICOS10 FLT1 RPL23 CFL1 MRPS2 RPL3 PCK2 KRAS VCP LLGL1 RHOA RAB3GAP1 FN1 OXCT1 ACSL3 ABHD10 SPTBN1 P3H1 GTPBP3 HNRNPM ETFA HSP90AB1 TPI1 CIAPIN1 DHRS7 DCD COL6A3 HADHA DLG1 CANX GFM2 HMGCL CHCHD4 MMUT ANTXR2 CORO1C ACTN1 ENO1 TAMM41 SRPRA MYO1C PIP5K1A MICU2 UACA HEBP1 MICB IPO5 CLCC1 SNU13 CADM1 CEP128 PTPN1 LMAN2 MTRF1L IDH3A PA2G4 TAGLN2 THEM6 PGRMC2 CYC1 CSRP2 DNAJC13 GPD2 TSPAN6 CARD9 RAB21 HINT2 KARS1 RPSA EARS2 SPR GLUD1 ITGA5 EEF2 GNAS NADK2 NLRX1 FNDC3A MRPL43 FDXR LAMB1 SLC25A4 RAN PTGR3 GSTZ1 ACOX1 FDX1 MRPL2 DHX30 TM9SF3 NT5E RPS17 RAB1A NONO TUBB6 XRCC6 FKBP9 FLNB ISOC2 GCDH NDUFS6 IGFBP7 PTCD3 SDCBP AHCYL2 POFUT1 OGDH AGRN SUCLA2 FPGS COMT PDIA5 CD59 P4HA1 PSMA5 PTPRF SEPTIN7 PFDN5 NAA15 RNH1 EIF5 SBDS RPL11 PLAU LGALS1 IGF2R HSD17B4 RHOC SLIRP NDUFS5 DDX5 FBL UQCC1 RPS11 GRPEL1 PDLIM7 PRC1 PCYOX1 PPA2 ARSB ALDH2 EMB DSTN PHB1 ECHDC3 ATP2B4 ZDHHC3 ECE1 RPL27A RAP1B MRPL10 NFXL1 ATL2 ELAC2 ERLEC1 EGFR CNPY3 FNDC3B CYCS SQOR C18orf32 PIP4K2C MTERF3 CTNNB1 HNRNPDL GSK3B PPOX ERP29 MTCH1 ZFPL1 PPP1CA CDH2 ALDH1L2 DARS1 MCCC1 SLC25A22 RPS4X NIPSNAP1 L2HGDH COX17 NSUN2 FASTKD4 SGPL1 BZW1 LIAS YME1L1 NPM3 PDHA1 MGAT2 MCOLN1 SLC39A10 NDUFA5 SCRN1 EEF1A1 GNB1 ETHE1 DLAT MYO1B EXOC5 ACP2 PLG BPHL COQ3 SPDYA FKBP14 TM9SF4 NT5C1B TIMM10B ISCA2 OSBPL8 CD276 PPP2R5C CISD2 COL4A3 NDUFV2 SPCS2 DNAJC3 RSPRY1 TMED7 TCP1 LIN7C AASS PHF6 AP2A2 MRPS31 SLC25A11 SLC25A24 ARG2 PSAP GATM YES1 CTNND1 TFB2M EIF4H TIMM8B DCTPP1 CNIH3 FASTKD1 MRPL30 P3H3 TFAM HRAS COA6 ALDH9A1 RDH11 PLEC ATP2A2 GOT2 APOOL LDHA PCBP1 AGPS ADAM10 HSD17B2 PRDX3 M6PR CCN2 COA5 AFG3L2 MTARC2 ERAP1 STEAP3 S100A10 FHOD1 TRMU IVD CD274 HSD17B12 MTHFD1 YWHAQ DECR1 ACSL1 CCT2 SPTBN2 ALDH1B1 RPS20 AHNAK HCCS CRELD2 IARS2 ATP1A3 COL6A2 DNM2 CDC42 SLC30A1 VPS29 ACAT1 FZD7 MDH2 H3C14 MAIP1 COPB2 TRAP1 SCCPDH ITPR3 TMOD3 FARSB CTSD MYH10 MTPAP COQ9 NUP210 ADAM9 UGGT1 MYL6 ANLN ATP6V1G1 PDLIM1 ITGB1 RTN4 PDIA6 VIM ATP5F1A MRPL42 EIF1 COX20 EDC4 CBR4 PRDX5 RGMB EIF3G NUDT8 ECHS1 SPATA20 NDUFA11 HSP90B1 PDHX MCAM PEX11B FKBP10 PLOD1 HSPA8 EMC1 BCKDHB DHRS4 RAB3B PCLAF LRPPRC TMEM256 NPC2 CTSL KDSR RPUSD3 F11R CSRP1 NDUFAF7 CAPZA1 CS TPM3 MCAT CSDE1 LRRC59 MRPL17 GATD1 COMTD1 NDUFS1 MTFMT BTN2A1 EIF4A1 CELF6 HADH ACAD8 CPOX PITRM1 GLG1 GPC4 BOLA3 POLDIP2 CLCN7 ACSF3 MIX23 DDX3Y FASN MRPL50 ALDH6A1 MMADHC KIF5B UTRN CLPB SUCLG1 PARS2 ARPC2 MTG2 RAC3 CALR RPN2 NOA1 RBM39 MACF1 MRPL44 TFPI DUS2 PMPCB APP ARHGEF18 ATP4A NDUFS2 OCIAD2 RDH12 CPT2 POLG SURF4 NIP7 COA4 SEC62 H3-3A MOSPD2 MRPL15 B3GLCT PCNA CTSA SERBP1 SFXN3 ALB BLOC1S5 MRPL22 MANF TMED5 RPL13A NEK9 RAC2 DDX28 NDUFAF6 POLRMT LETM1 SNTB2 JAK1 PICALM MFF MRPL19 MGME1 TATDN1 AHSG FARS2 TMX1 VSIG10 SLCO4A1 RAB34 MRPL21 AP2A1 FASTKD2 MRPL1 SND1 GFPT2 SLC25A5 HSPA5 IPO7 ETFB HK1 MINPP1 SDF2L1 XRCC5 TRMT61B ACO2 NCEH1 NARS2 SDHAF3 ACTN4 MECR COPB1 TMTC3 NRCAM ACAA1 TMED2 OSTC TIMM13 CEMIP2 NDUFB9 CHCHD2 CD109 HIGD2A GLS RHOT2 GADD45GIP1 LACTB2 STT3A KIRREL1 HLA-G DCXR SPTLC2 CD44 MRPS35 UBOX5 PDP1 DKK3 CTSB PLOD3 DBN1 GALNT7 CAT ANXA2 ATL3 RPL7A TFB1M SIRPA RAB2B PCBP2 EMC8 MFN1 SPRYD7 SAR1A NAXE SUPV3L1 TEX264 CCT7 CLPX NDUFB11 TANC1 LY6K DHX9 ABCE1 ICAM1 ITGA3 HSPH1 RAB31 MTCH2 COPS3 ZDHHC2 SRI FAF2 CTNNA1 HDHD3 MPST AP1B1 TMEM33 POGLUT3 GPT2 NDUFAB1 SKP1 HACL2 GPX4 ECH1 HSDL2 TSFM SLC1A5 VCL RRBP1 MRPS11 LYRM7 ME2 SLC25A1 RPUSD4 VDAC3 ACAD9 HNRNPR NDUFAF3 SRP9 SRPRB DDX46 SHMT2 MTNAP1 XPR1 DMAC2 SLC25A10 AKAP12 SDHB GATD3 HADHB CMC4 TIMM9 PIGK UBE2D3 C2CD2L SLC25A6 MTIF2 ATP1B3 TIMCC RPS3 MIPEP SCP2 MAP2K1 NDUFA10 ATP2B1 ISCU STXBP1 SEPTIN10 MRPL39 CEPT1 ABCC1 LPCAT2 MYL12A AGK RFTN1 PPIA ITGB5 NDUFA2 AKAP1 FASTKD3 B2M TXNRD2 BAG2 HSD17B7 LMAN1 RPS5 ITGA2 CPNE3 SCRIB LDAH ECSIT MRPL16 DPM3 CD55 GNB2 SLC25A20 RPL4 PLOD2 PTK7 SEPTIN11 QTRT2 CCT6A NUMB LAMB3 MGST3 DMAC2L MRPS9 SQSTM1 TBL2 DNAJA1 GTPBP6 EXD2 RPL8 MYL9 RPS12 DHTKD1 SPRY4 OSGEPL1 TACO1 HMGB2 TIMM50 POGLUT1 MTG1 MRPL4 FKBP11 MRPL13 CLTA GNB4 PABPC4 RHOB GSTP1 NT5C3A TM9SF2 BSG FAHD1 CHCHD3 FLNA HSCB ARF6 ERP44 QSOX2 QRSL1 SUCLG2 ACOT7 ENO3 SLC20A1 LGMN GTPBP10 RAB14 SLC23A2 SPARC THBS1 RPS21 RPL18A NIBAN2 EEF1B2 RARS2 SDHA HSD17B10 AARS2 CACNA2D1 SNX3 RHOG OXA1L BCS1L EIF5A ETFDH RPL28 ZC3HAV1 VAPB TIMM21 PNPT1 PPP2R1A CCDC51 ANPEP RNASEH1 PACSIN2 NNT SLC25A19 GPC1 GPRC5A HMOX2 LAP3 MACROD1 DHCR24 MPRIP MRPL28 WDR1 STRAP GLO1 ATP1A1 CHCHD7 MRPL32 PDPR MRPS30 STIP1 TRMT5 GNAI3 DLD MRPS5 SRP72 LMLN CPT1A MRPS12 ALDOA TRIM4 PC ERGIC3 KRT1 AIFM1 CCN1 ALCAM EPB41L2 FSTL1 FZD2 TPM4 LPCAT1 DTYMK CNP ALDH3A2 TARS2 FLNC NT5DC3 PTPRK MRPS18A NDUFV1 PPT1 LETMD1 SUMF2 GLRX5 DGLUCY IMMT LONP1 SLC25A3 MRPL27 PPP1R12A NIPSNAP2 LARS2 NDUFB10 SORT1 HSDL1 JAM3 BCAP29 PSMD4 MRPL11 OXSM APOO KIAA2013 ATAD3B NDUFAF1 MRPL24 MRPL14 APEX1 PREPL EFNB2 ADGRL2 RPL32 ENG WARS2 PDHB TWNK MAP4K4 VAPA DNAJA3 MYOF MRPS7 ACADVL APMAP ROMO1 CD151 PMAIP1 C1orf53 SIRT3 SEL1L HDHD5 AK2 PEDS1-UBE2V1 CLTC RPN1
Column: pcbi.1002093.s006.xls-Table_S1-Unnamed_3
Caption: (see Materials and Methods for details). From the cICAT analysis, we identified 1,121 proteins (**Table S1**)  List of the 1,121 proteins identified by cICAT.(XLS)  Click here for additional data file

Genes (1098): ITPR3 MRPL13 RPL18 SLC25A13 RPL28 SFXN3 LRPPRC NIBAN2 LY6K MAP4K4 ITGA3 LRRC24 HSD17B4 ALDH2 FASTKD4 SHMT2 HAGH SLC25A3 FDX1 COA4 GART NOMO2 HACL1 VAPA CNIH3 ARF6 APMAP NDUFAF7 HSPBP1 AGPS ATP1A1 SLC30A1 ACAT1 MIF TRNT1 AP2A2 LMLN SCCPDH STRAP MACROD1 FXR2 ALDH1B1 CCT7 CIAO2B DLAT HADHA NT5C3A AFG3L2 FBL TRUB2 TIMM29 CADM1 LGALS1 CD274 MICOS10 NEU1 TRIM4 GFM2 MRPL18 DHX30 DDX5 PYCR1 HCCS PRDX3 LMAN1 BOLA3 TM9SF2 MECR NUBPL CD276 PSMA5 PPIB ISCA2 CFL1 RPLP0 FKBP10 MPST TRMT10C KARS1 MMADHC PEX11B EIF5A SLC25A10 RPN1 MRPL28 PLG TBL2 GNAS GLO1 ME2 VKORC1L1 PTCD3 TUBB SLC25A1 TIMM9 HEXA CCDC51 MTPAP NDUFAB1 TFAM MPP2 GRN SEC62 FASTKD2 CRIM1 ATP5F1C ITGB5 MRM3 MTG2 SLC25A4 MRPL50 DDT NDUFA11 MTRF1L VWA8 HNRNPM MRPL43 ILK RPL3 MRPL4 NAA15 SRPRA RPS17 AGRN COPB1 EFNB2 FARSB PFN1 DNM2 EOGT SORT1 RPL8 OXSM DECR2 FKBP11 GATD3 NDUFAF6 GDAP1 FXN NDUFAF1 CANX SLC25A6 LIN7C NDUFA5 TMED2 RPS8 PDLIM7 KIRREL1 CEP128 CARD9 MTERF4 MT-ATP8 ECHS1 ACAD8 NDUFS6 HSPA9 RPS27A OXCT1 GPX4 RPUSD4 DHTKD1 LRRC59 GPC1 SUCLG1 RPS3 HNRNPC EPB41L2 GNPAT CCN2 CALR ANXA2 SNX3 TFB1M TDRKH PC DCTPP1 MFF DDX46 ETFDH AHNAK NUMB HNRNPA1 MTARC2 LETMD1 ETHE1 COQ9 ITGA2 LEMD2 PPT1 MFN1 NFXL1 PPIA PHGDH SPTLC2 GLB1 OSGEPL1 SCARF1 HADH COL6A2 FASTKD3 ITGA5 ABCC1 EXD2 MRPL27 NOA1 GLRX5 ALKBH1 YES1 ADAM9 MRPL32 ISCU APP MTCP1 MGST3 TATDN1 IDH3G S100A10 SCRIB SPR SCARF2 TIMM10 STXBP3 HSPH1 ARHGEF18 CNBP BZW1 PDP1 PTPRK SDHB AIFM1 RAN PACSIN2 RAB3B MAN2A1 ATP5F1A ATP6V1B2 UBOX5 SLC25A5 BCS1L HMGCL ACO2 PA2G4 MDH2 PPIF PREPL KDSR HSDL2 GPT2 ANLN EPHB2 NAXE NRCAM MRPL16 NT5C1B B2M SPCS2 ATP1B1 DUS2 COL4A1 MRPS7 NPC2 RPL12 ACP2 MGME1 PIP4K2C NPTN HNRNPF IMMT NT5E DDX3X CIAPIN1 MRPL35 ALDH9A1 NIP7 AK2 PIP4P2 BSG PPP1CA XRCC6 ERP44 MTFMT ERP29 DAP3 RARS2 CCT6A PLS3 MICU2 APEX1 PPA2 UQCC1 FABP5 TRAP1 STXBP1 FLNB RPS11 HNRNPU PDHX UQCRC1 LAMB3 FUCA2 FSTL1 LAMB1 EXOC5 EIF5 MTHFD2 AARS2 COLGALT1 PMAIP1 MYO1C LIAS RAB1A SPRYD7 PARK7 FN1 CTSD MTO1 ZDHHC2 YME1L1 RAB14 ABHD3 CHCHD2 TST YARS2 EMC8 FNDC3B TIMM50 COL6A3 TPM3 MMUT CD55 PPP2R1A GATM PDE12 SDHA COMT DTYMK MRPS18A GRPEL1 RPL32 RPS6 C2CD2L UBE2D3 ARMCX1 EXOG THNSL1 MFN2 NDUFS2 STIM1 FDXR GLS ZFPL1 RFTN1 VRK1 GLUD1 AHSG RPSA TOMM40 GALNT7 TMX1 VDAC2 RSPRY1 MRPS35 WARS2 PITRM1 FZD2 FSCN1 RPUSD3 ATP6V1G1 MRPL44 MRPL54 BDH1 SPARC CCDC177 TRMU EMC1 AP2A1 MSN PPP2R5C ZYX XRCC5 H3-3A GPR162 MRPS22 ASPH PLAUR FKBP8 TIMM8B DPM3 OSBPL8 GLI3 RHOA RDH11 LDAH RDH12 PIGK PMPCB RAB2B CRELD2 MCCC1 DNAJA1 VIM SAMM50 SPRY4 STT3A HSPD1 MRPL58 MRPL2 SDHAF3 FPGS CHCHD3 ABHD10 CPOX PALM2AKAP2 SLC25A20 OPA3 DLG1 LRRC8A HNRNPR NDUFA7 RPS4X RPL30 CSDE1 SCUBE3 ALB MMAB HTATIP2 AKAP12 GLDC HNRNPK DKK3 FHOD1 LYRM7 TFB2M PHF6 ARPC2 CLPB IKBIP THEM6 SEL1L P4HA1 RHOC SUCLG2 PON2 MTCH2 HNRNPDL HSD17B2 HSCB ALDH3A2 TUBB6 PCBP1 L2HGDH PDIA3 TPI1 NT5DC3 SAR1A MACF1 PTPN1 UTRN FASTKD1 CPNE3 LASP1 NUDT8 HPDL HSD17B10 EEF1A1 MTERF3 POLG2 MGAT2 YRDC GSTZ1 PSAP NPC1 LETM1 MESD DBT GNB4 SCRN1 DNPEP SNRPC FAHD1 CTNND1 CLPX RRBP1 SERBP1 STIP1 ACSL4 RMDN3 LAP3 ANPEP NARS2 THBS1 HIBCH ROMO1 BLOC1S5 SLC39A14 PRDX5 MRPS6 ACSF2 SLC25A36 B3GLCT UQCRC2 ITPR2 GRPEL2 HLA-A ARG2 MPV17L2 SLC25A12 CMC1 RPL7A ATAD1 EMC6 FAF2 TNPO1 MRPL39 RNASEH1 HSPA5 GOT2 MRPL15 ATP2A2 PLEC PDIA5 AHCYL2 PTK7 RPL11 NDUFB7 CPT1A CISD1 ENO3 OAT HMOX2 RPL10 MTHFD1 SUPV3L1 OXA1L CEMIP2 NEK9 ARSB GSK3B RCC2 HDHD5 TPM4 MIPEP BTN2A1 CD59 LPCAT2 ICAM1 PLAU MRPS2 RTN4 EIF1 DDX28 TPT1 SURF4 NDUFS5 CFAP45 MTRF1 ACOT9 UTP14C SPTBN1 GPD2 ERO1A SRI ZDHHC3 ABCE1 QSOX2 HSP90AA1 AGPAT1 MRPL10 TIMM10B DLST LPCAT1 GSTO1 PYCR2 PCK2 MRPS12 P3H1 ANP32A RAC3 ATL2 H3C15 CAPZA1 JAK1 TLN1 TEX264 PLOD3 LGMN PPOX CHCHD7 MRPL17 CDCP1 DSTN PISD KRAS MAP2K1 HSP90AB1 COMTD1 COX19 GSTP1 PARS2 C1QBP LDHA MYL9 GCDH HYOU1 PDPR P4HA2 SUCLA2 ELAC2 PCNA HSDL1 ETFB AKR1B1 RPL5 PTX3 TMTC3 MCAT RFC4 YWHAQ ALDOA CNPY3 PLOD2 FLT1 QRSL1 DGLUCY TACO1 CBR4 PPP1CB MRPL38 SARS2 TPM2 NDUFAF3 PDK1 NCAPD2 MRPS17 MYO1B ACAD9 NSUN4 CLTA ITGAV M6PR SNTB2 PMPCA COX11 CPS1 BAG2 GADD45GIP1 ECH1 GNG12 PIP5K1A PDIA6 MYH10 PLOD1 ECI2 CRYZ FDFT1 PPT2 NONO TOMM70 NIPSNAP1 MRPS11 XPNPEP3 RAB31 NDUFS1 ACSF3 LOXL2 RAB21 IVD PSMD2 PTCD1 PURB SLC25A29 DLD RAB34 RPS5 RGMB DARS2 DHX9 SLC25A19 STUB1 IGFBP7 LONP1 MRPL22 ACAA1 RAC2 MIX23 MARS2 SQSTM1 CCT2 IARS2 MTHFD1L AGK CYC1 GNB2 TIMM13 IGF2R HSPA8 ITGB1 LANCL1 XPR1 TUFM MRPL19 RAB3GAP1 CTSL HMGB2 HINT2 IGF1R ISOC2 NCEH1 VDAC1 ECHDC3 AP2B1 CAPZB SORL1 EPRS1 ANTXR2 LARS2 WDR1 EPB41L3 SLC25A11 NLN TXNRD2 SLC23A2 POLG RCC1L CD46 ACP6 EIF4A1 HRAS MRPS9 SRPRB FANCG PTGR3 ATP4A DHRS7 AP1B1 NADK2 PCBP2 RPL22 NDUFV1 MRPL24 TM9SF3 CTNNB1 GTPBP3 MRPL20 SUMF2 GATC NDUFA2 HDHD3 RHOT2 FBN2 DCXR MRPL42 MRPL1 MTX2 APOOL LLGL1 PFDN5 GRHPR NDUFA8 SCP2 KIAA2013 MRPL30 ERAL1 GCSH ADGRL2 RPL13A CCDC127 COA5 ATP1A3 EIF4H IMPDH2 ACSS1 TARS2 G6PD MRPS5 MOSPD2 RPL24 UBE2V1 SPATS2L POLDIP2 MYL6 PTPRF NDUFB9 SKP1 ACTR2 NIPSNAP2 ECE1 GLG1 TAMM41 ATL3 ALDH7A1 OPA1 DCD JAM3 CACNA2D1 PCYOX1 CEP152 CKAP5 BCAP29 ACOX1 FKBP9 PGRMC2 RPS12 COG8 TIMM8A ERGIC3 ACTR3 DUT GPC4 COPB2 LYPLA1 HIGD2A IDH2 GFM1 SLCO4A1 RELL1 CISD2 SCAP RPL9 SNU13 GLRX2 IPO5 UACA COX17 AP2M1 MRPL3 LIMS3 EDC4 ATPAF2 HK1 VPS29 ACAA2 STEAP3 ATAD3B VDAC3 SSRP1 ACADSB CD44 PARP1 SIRT3 COA6 FLNC SPTAN1 NIT2 FNDC3A MRPL45 HSD17B7 TMED9 PAICS NSDHL DHCR24 SLC20A1 PHB1 ACTN1 LAMC1 COQ3 MCOLN1 ENG BPHL HSP90B1 RPA3 AASS NDUFV2 GNAI2 MGST1 CEPT1 TIMCC CD151 MRPL21 DNAJC3 CCN1 ENO1 PUS1 TICAM2 FKBP14 GNA13 TECR RPL18A TMEM256 MRPL37 NUP210 C1orf53 RPL4 CORO1C MYH9 TRMT5 ALDH6A1 SQOR FECH UGGT1 TSPAN6 NSUN3 ACSL3 PABPC4 SLC25A24 MTG1 BCKDHB ACADVL CYCS SIRPA DNAJC11 MTNAP1 DARS1 SDCBP DECR1 ALDH18A1 ALCAM ADAM10 SRP72 FARS2 CKAP4 PICALM DMAC2L PLRG1 SLC25A22 TWNK GATD1 SDF2L1 CSRP2 CD109 PCLAF MTCH1 ARL6IP1 MYL12A RPS21 MRPS27 COPS3 HGF TCP1 CDH2 QTRT2 HADHB PSMD4 DHRS4 MTIF2 PDLIM1 MRPL53 RAP1B CHUK CHCHD6 COL4A3 CTSB EXOC1 NDUFB10 DNAJA3 EGFR RPN2 FASN UBE2G2 APOO ANXA1 MICB RANBP6 EARS2 MINPP1 CCT5 RPS20 FLNA RHOB ZC3HAV1 AKAP1 RPL27A ETFA TMED5 PRC1 NPM3 HNRNPD PDHA1 UCHL1 TMEM33 GTPBP6 MRPL11 MANF ACSL1 CS IPO7 GTPBP10 SRP9 SLC1A5 EEF1B2 GPX1 SPATA20 VAPB COL4A2 KRT1 OGDH FZD7 HACL2 CPT2 IDH3A MRPL12 EEF2 COA7 HEBP1 MRPS31 SFPQ CTNNA1 NAXD CYP20A1 WASF1 DBN1 RHOT1 TANC1 GNB1 CAT LACTB2 ALAS1 C18orf32 CNPY2 ACOT7 ECSIT POLRMT RPL23 ATP5PO CHCHD4 MYO19 RHOG MRPL14 MPRIP ATP2B1 NDUFS8 ECM1 SND1 TRUB1 NDUFB11 SEC61A1 ATP1B3 RBM39 PKM SFXN2 NLRX1 AXL PNPT1 TUBA1B GNAI3 TWSG1 SGPL1 TSFM POGLUT3 SPECC1 F11R TRIAP1 TFPI OCIAD2 MRPS30 COX20 DNAJC10 CDK5RAP3 CCT4 CCT3 VCL CSRP1 TIMM21 EMB CLCC1 SLIRP DDOST OSTC GPRC5A MRPL46 POFUT1 SLC39A10 PPP1R12A NDUFA10 EIF3G DNAJC13 SBDS PDHB NNT TMOD3 PREB TM9SF4 RNH1 ERAP1 CMC2 NSUN2 ERLEC1 POGLUT1 HSD17B12 CD320 MCAM ATP2B4 LMAN2 ALDH1L2 GFPT2 MYOF DMAC2 ODR4 CLTC CDC42 SPTBN2 ACTN4 CTSA CNP WLS CLCN7 CAPN2 KIF5B
Column: pcbi.1002093.s006.xls-Table_S1-Unnamed_4

Genes (87): NEK9 HNRNPR HNRNPU RPL7A RPL18 MAP4K4 PLAUR HGF RPL9 EIF5 EIF4H CHUK STIP1 RPL30 NUP210 RPS8 STUB1 PARP1 APEX1 FKBP8 LDHA PLG EEF2 IGF2R RPS11 HNRNPD EIF4A1 HSPBP1 SSRP1 HNRNPF HSP90AA1 RPL10 RPL27A HNRNPM CTSB RPS17 HNRNPA1 PCBP1 RPS4X KRAS CCT3 RPL4 ANXA2 RPL3 ANP32A RPL28 HMGB2 RPS12 RPL8 RPL32 RPSA RPL18A PCNA SNU13 PCBP2 RPS21 RPS27A HNRNPC HSP90AB1 KRT1 RPLP0 CTSD S100A10 RPS6 POLDIP2 RPL13A EIF3G RPS5 HSPH1 BAG2 MIF H3-3A RPS3 THBS1 FN1 RPL12 RPL24 RPL11 HSPA8 DNAJA1 C1QBP RPL22 HNRNPK PITRM1 PLAU RAN DHX9
Column: pcbi.1002093.s008.xls-Table_S3-Unnamed_1
Caption: functional modules that were enriched either within up-regulated or down-regulated protein groups (p-value <0.01; **Table S3**)  List of up-regulated functional modules and down-regulated functional modules.(XLS)  Click here for additional data file

Genes (173): MRPL30 GFPT2 MTG2 NDUFA8 MRPL35 MRPL18 NDUFAB1 QRSL1 MRPL2 MRPL20 TARS2 CLPX MRPL58 OSGEPL1 ALDH18A1 ATP6V1G1 NDUFA10 NDUFS1 EPRS1 DLD TRMU CISD1 ETFA L2HGDH CYCS MRPL11 ATP6V1B2 CS SUCLG2 P4HA1 CYC1 MRPS18A IDH2 NDUFB10 DLAT ALDH9A1 MRPL1 MTO1 NDUFV2 MRPL28 MRPL15 TSFM IARS2 NDUFV1 PDHX TUFM LAP3 OGDH NDUFS6 MYH9 ELAC2 SLC25A4 PDHA1 ALDH3A2 ATP5PO ROMO1 NDUFB9 NDUFB7 PHB1 YRDC ATPAF2 MRPL10 TFB2M HSPA9 MRPL54 IDH3G TWNK MRPL22 PDK1 PTCD3 MTRF1L ALDH2 ARG2 VDAC1 NDUFS8 SUCLA2 GLS MRPS22 MARS2 MRPS12 ATP5F1C GTPBP10 P4HA2 ME2 LIAS TACO1 PPA2 LONP1 MRPS35 DARS2 MICOS10 BCKDHB MRPL3 COQ3 MRPL42 DBT TFB1M IDH3A PYCR1 ACSS1 DLST POLG MT-ATP8 SLC25A5 DHTKD1 HK1 ALDH1B1 MRPS9 ACO2 MRPL4 UQCRC1 MDH2 DUS2 SQOR RPUSD4 ALDH7A1 PDHB POLRMT NDUFS5 PDP1 POLG2 MRPL19 AFG3L2 OAT NDUFA2 ATP4A MRPS11 NDUFS2 CAPZB TFAM AARS2 ALDH6A1 HSP90B1 MRPL12 CLPB ABHD10 GFM2 GOT2 MRPS2 VDAC3 PA2G4 SDHA MRPL13 ATP5F1A MTRF1 PC MRPL27 COQ9 GPT2 MRPS17 NDUFA7 MRPL43 ETFDH PPIF ETHE1 NDUFB11 ETFB UQCRC2 NDUFA11 MRPS7 FARS2 GTPBP3 NDUFAF1 SDHB RTN4 HACL2 GLUD1 GFM1 NDUFA5 MRPL17 PYCR2 SUCLG1 CCT7
Column: pcbi.1002093.s008.xls-Table_S3-Unnamed_8

Paper: PMC3127811
